Paper: PMC7379912
Gene lists read by software from the paper's tables and supplementary files (Rummagene). Names were converted to human gene symbols, whatever the organism studied; row order is not kept.

Column: fnana-14-00042.nxml--Antigen
Caption: or BSA at 4°C overnight. The list of primary antibodies used is provided in **Table 1**  Primary antibodies usedAPCCalbindinChATDARPP-32GAPDHGFAPGFPIBA1NeuNOlig2PVSOMTCF4VIP
Genes (8): GRHL3, APC, PPP1R1B, GFAP, GAPDH, VIP, AIF1, TCF4
